Paper: PMC7141194
Gene lists read by software from the paper's tables and supplementary files (Rummagene). Names were converted to human gene symbols, whatever the organism studied; row order is not kept.

Column: jcm-09-00640.nxml--Unnamed_0
Caption: and related histone-modifying enzymes have been described in testis, primarily in mouse germ cells (**Table 1**)  Histone PTMs and related histone-modifying enzymes described in testisSUV39H1/SUV39H2G9aDOT1LMLL2PRMD9SETD2ESETKDM3ATRIPFBXL10LSD1KDM4DTIP60MOFSIRT1RNF8RNF20HR6BUBR2TSSK6PARP1/2UBC9PHF7CDYL
Genes (18): CDYL, DOT1L, KAT5, KAT8, KDM1A, KDM2B, KDM3A, KDM4D, PHF7, RNF20, RNF8, SETD2, SETDB1, SIRT1, TSSK6, UBE2B, UBE2I, UBR2
